Gene lists read by software from the paper's tables and supplementary files (Rummagene). Names were converted to human gene symbols, whatever the organism studied; row order is not kept.

Genes (8): BRD1 LRP1B MARCHF7 RAB11FIP2 RBM47 SEPTIN11 TOMM20 TRPS1
Column: v1.xml-Table_1-Gene

Genes (6): AICDA DNAJB7 FAR1 FBXO11 PCDH9 UPP2
Column: v1.xml-Table_1-Gene_1

Paper: PMC13607305
